Paper: PMC10906219
Gene lists read by software from the paper's tables and supplementary files (Rummagene). Names were converted to human gene symbols, whatever the organism studied; row order is not kept.

Column: jciinsight-9-174220-s194.xlsx-ST2-Supplemental_Table_2_Selected_CCA-relevant_mutations_from_an_NGS_of_300_cancer-related_genes_in_8_CCA_cell_lines
Genes (28): ERBB2, ATM, NRAS, PIK3CA, NF1, IDH1, CDKN2A, MAP2K2, ATR, PTEN, ARID2, TP53, CCND1, ARID1A, TERT, APC, FGFR2, BRCA2, STK11, SMAD4, PBRM1, RB1, BRAF, NOTCH3, IDH2, FBXW7, BAP1, KRAS

Column: jciinsight-9-174220-s194.xlsx-ST3-Unnamed_1
Genes (13): TP53, PHLDA1, EHF, PDCD10, OR2W1, TP53BP1, CDKN1A, PAGR1, ODF1, RUNX1, NRP1, KEAP1, PAXIP1
